Paper: PMC5503217
Gene lists read by software from the paper's tables and supplementary files (Rummagene). Names were converted to human gene symbols, whatever the organism studied; row order is not kept.

Column: jcp-22-062.nxml--Sensor
Caption: on ligands and receptors. We summarize the types of inflammasomes, ligands, and functions in **Table 1**  Types and activities of components forming inflammasomeNLRP1NLRP3NLRC4NAIPNLRP6AIM2
Genes (6): NLRP3 NLRP1 NAIP NLRC4 NLRP6 AIM2
